Paper: PMC5841426
Gene lists read by software from the paper's tables and supplementary files (Rummagene). Names were converted to human gene symbols, whatever the organism studied; row order is not kept.

Column: 41598_2018_Article_22484.nxml--Gene_Symbol
Caption: DNA repair, a Human DNA Damage Signaling RT² Profiler™ PCR Array was used. Figure **1**  Summary of the relative-fold change of genes by RT² Profiler™ PCR Array. Genes with significant (p < 0.05) upregulation or downregulation >2-fold were selected after 48 hours of cisplatin treatment (4 μM)BTG2ERCC1GADD45AGADD45GPPP1R15ASEMA4AXPCBRCA1DMC1FEN1XRCC6GTSE1RAD51RPA1XRCC2
Genes (15): BRCA1 BTG2 DMC1 ERCC1 FEN1 GADD45A GADD45G GTSE1 PPP1R15A RAD51 RPA1 SEMA4A XPC XRCC2 XRCC6
